Gene lists read by software from the paper's tables and supplementary files (Rummagene). Names were converted to human gene symbols, whatever the organism studied; row order is not kept.

Genes (206): ABCA1 ACKR1 AGAP1 AKNA ALDOA ALPK3 ALPL ANTXR2 ARAP3 ARF3 ARRDC4 ASPHD1 ASXL3 ATP1A3 ATP8A2 AZIN1 B3GAT2 BARHL2 BCL2L2 BEX5 BLCAP BNC2 BRINP3 C1QL4 CALHM1 CALM2 CALM3 CALY CBX5 CCDC60 CCDC82 CCNC CCND2 CDH4 CDH8 CDIPT CHCHD2 CLSTN1 CLSTN2 CNR1 CNTNAP2 COL11A2 CORO1A CREB5 CRMP1 CRTC1 CXADR DCLK1 DCX DENND3 DLC1 DOC2A DPYSL3 DTX4 EBF2 EBF3 EFR3B ELFN2 ENC1 ENTPD3 EPB41L3 EPHA5 EPHB2 EVX2 FAM117B FAT3 FCGRT FKBP4 GAREM1 GARNL3 GAS7 GDPD3 GFRA1 GNG2 GNPTAB GPM6A GRIK3 GRIN2B HIRIP3 HMGB3 HPCAL1 ID4 INF2 INO80E ITGA6 ITPRID2 KCNH6 KCNJ6 KCTD12 KCTD13 KIDINS220 KIF22 KIF26B KIFC3 LBH LHFPL4 LHX9 LMO3 LRRC4B LRRC61 LRRN1 MAPK3 MAPT MARCKSL1 MAZ ME1 MICAL1 MPDZ MTCL2 NBEA NCAN NDRG1 NEFM NEO1 NES NKAIN1 NOS3 NSG2 NTM ONECUT1 ONECUT2 OR2W3 PAGR1 PAK3 PCDH19 PCDHA2 PCDHB12 PCDHB15 PCDHB2 PCDHB3 PCDHB5 PDE12 PEG10 PHACTR3 PIEZO1 PIK3CD PIK3R1 PIWIL2 PLCB2 PLCB3 PLEKHO1 PLPPR1 PNMA3 PPP1R1C PPP4C PREPL PRKAR1A PRKCB PRKG1 PRRC2B PRRT2 QPRT RAB3C RGMA RNF152 ROBO1 SAR1A SARDH SEMA5A SEZ6L2 SHANK1 SLC17A7 SLC2A13 SLC35F1 SOX11 SPOCK1 ST18 STAT6 STMN3 STX1B SV2A SVOP SYNJ2 SYT4 TAOK2 TENM2 TGOLN2 THBS3 THUMPD3 TLCD3B TMC3 TMEM132B TMEM179 TMEM219 TNRC6C TRIM58 TRPV2 TSPYL4 TTC34 TXNRD2 UBE2QL1 USP22 USP6NL UVSSA VEGFA VPS13C WIPF3 YPEL3 ZFHX4 ZMIZ1 ZNF300 ZNF439 ZNF506 ZNF717 ZNF736 ZNF737
Column: NIHMS1861215-supplement-MMC3.xlsx-Supplementary_Table_1-Unnamed_1
Caption: genes were found to be upregulated and 133 downregulated within DUP iEN (Figure 2H; **Table S1**)

Genes (527): ABCA1 ABCC9 ABITRAM ABLIM1 ABR ACSL3 ACSL4 ACTR10 ACTR2 ADAMTS18 ADAMTSL4 ADAT2 ADCY2 ADCY5 ADCY7 ADCYAP1 ADGRG1 ADPRHL1 ADRA1A AGAP3 AGT AHCY AHRR AIMP1 ALDH5A1 ALDOC ALG13 ALPK2 ALPK3 AMIGO1 ANAPC5 ANXA11 AP2B1 APEX1 ARAP3 ARFIP2 ARHGEF17 ARHGEF19 ARHGEF40 ARLN ARPC3 ARRDC3 ARSD ARSG ASS1 ASXL3 ATAD3C ATP1A1 ATP1A2 ATP5IF1 ATP5MG ATP6V1G2 ATP8A2 BAZ1A BBS10 BBS12 BCCIP BCL2L1 BLCAP BLOC1S2 BOD1L1 BTNL9 CACNA1G CALM2 CAMK2A CAMKV CARD8 CASZ1 CCDC149 CCDC50 CCNG1 CCNG2 CDC14A CDC50A CDH12 CDH18 CDH7 CDHR1 CDK14 CDKN2B CDON CDR2 CELF1 CELF2 CELSR2 CEMIP2 CEP85L CFAP263 CHCHD7 CHML CHST3 CHURC1 CLCN5 CNNM2 COL16A1 COL9A3 COMMD7 COTL1 COXFA4 COXFA4L2 CPLX1 CPSF3 CREB5 CREG2 CRIM1 CRISPLD2 CRLF1 CRYM CSMD1 CSMD2 CSMD3 CSTPP1 CTSO CXCL12 CYP27C1 CYP2D7 CYP4V2 DACH1 DCAF12 DDR1 DDX21 DGCR8 DLG4 DNAI3 DNAJC18 DNM3 DOC2A DOCK4 DOK4 DRAXIN DRG2 DUSP18 DUSP26 EIF2S3 ELAVL2 EMX2 ENTPD4 EPHA7 ERAP1 ESRRG ETV1 ETV6 EYA1 EZH1 FAM135B FAM193B FAM221A FARSB FAT2 FBXO45 FER FGF12 FGF14 FN3K FOXO3 FRMD5 FRY FSTL5 FUT8 GAB2 GABRA1 GABRG2 GAS7 GCN1 GDPD2 GET1 GFOD1 GFRA1 GMFB GOLGA8A GOLGA8B GPCPD1 GPM6B GPRIN2 GRIK5 GRIN2C GTF2H5 GTPBP6 GUF1 HEY1 HGF HIPK1 HIRIP3 HOMER2 HS6ST3 HSP90AA1 HSPA12A HSPA4L HTR2A IGDCC4 IGFL4 IGSF9 INF2 INO80E INPPL1 IPO13 IQCB1 IQGAP2 ISL1 ITGB3BP ITM2C KCTD13 KCTD17 KCTD7 KCTD8 KHDRBS3 KIAA1549L KIAA1671 KIDINS220 KIF1C KIF22 KIF3B KIRREL1 KLF6 KLHL2 LAMA5 LAMB2 LAPTM4B LBH LDHA LDLRAD3 LHFPL6 LIX1 LLGL1 LNPEP LRFN5 LRP4 LRPPRC LRRC8B LRRK2 LSM3 LTBP4 MAF1 MAMDC2 MAML2 MAN2A2 MAP1LC3B MAPK13 MAPK1IP1L MAPK3 MAPRE1 MBD6 MC1R MED25 MEF2A MEGF10 MINAR1 MPPED2 MRPL35 MRPL42 MSI1 MSI2 MTMR7 MXD4 MYO15A MYRF NARS2 NCOA3 NCOA7 NEFL NEFM NEK3 NFU1 NIBAN2 NID1 NIPSNAP3A NMRAL1 NOS1 NPY1R NR2E1 NR2F1 NR5A2 NRAS NT5DC3 NTRK3 NTSR1 NUAK2 NXPH1 OAT OAZ2 ODC1 OGT ONECUT1 OPCML OPLAH ORMDL3 OS9 PABIR2 PAGR1 PAICS PAM PAPPA2 PCDH17 PCDHA11 PCDHB11 PCDHB16 PCDHGC3 PCDHGC4 PCK2 PCLO PDCD6 PDZD11 PDZD7 PDZD8 PEBP1 PEX5L PEX6 PFAS PFDN1 PHF21A PHF24 PHLDB1 PHTF1 PIGC PJA2 PKIB PKNOX2 PLCE1 PLCL1 PLCXD2 PLEKHG4B PLP1 PLXNA3 PLXNA4 PLXNB2 PMM1 PNPLA4 PNPLA7 POLR1F PON2 POU2F2 PPM1K PPP1CC PPP1R12B PPP1R15A PPP1R1C PRDM8 PREX1 PRKAB2 PRKAG3 PRKCE PRKX PRRT2 PRSS23 PTCD3 PTCHD1 PTGS1 PTPN3 PUM1 PXMP4 PZP RAB11FIP2 RAB3IP RALGAPA2 RAP1GDS1 RASL11B RBM3 RBPMS RCE1 REEP5 RELN RIMS1 RMI1 RNF10 RNF125 RNF13 RNF187 RNF39 RPH3A RPL10A RPL26 RPL34 RPP25 RPS3 RPS4X RPS6KA2 RPS6KA6 RPS7 RPS8 RTCA RUFY3 RUNX1T1 RWDD2A RYR1 S100A16 SALL3 SAMD12 SARAF SCARB2 SCD5 SCML2 SCRN3 SEMA3E SEMA3F SETBP1 SEZ6 SEZ6L2 SGTB SHISA6 SHISA9 SHOX2 SHTN1 SLC15A2 SLC16A14 SLC1A3 SLC24A2 SLC25A13 SLC25A4 SLC25A53 SLC28A2 SLC2A13 SLC35F1 SLC4A7 SLC60A1 SLC9A5 SLC9A7 SLITRK2 SMARCC2 SMO SNAP25 SNRNP70 SNX24 SOCS4 SORL1 SPATA6L SPEG SPOCK3 SPRED1 SPSB4 SPTLC2 SREBF1 SRRM4 SSC5D ST8SIA1 STK32A STK36 STRA6 STUM SUMF1 SV2B SYT1 SYT2 SYTL2 SZT2 TAOK2 TBC1D30 TBX2 TBX3 TCP11L1 TENT5A TEX2 THSD4 TIA1 TIMM50 TLE2 TMBIM1 TMBIM4 TMCC3 TMCO1 TMEM182 TMOD2 TNPO2 TNRC6A TOMM20 TOMM70 TP53I11 TRANK1 TRIM36 TRIP11 TRPM4 TTC19 TTF2 TTYH1 TXN2 TXNDC16 TXNL4A U2AF2 UBAC2 UBASH3B UBE2D2 UBE2J1 UBE2Q1 UBE2V2 UBE2W UBL3 UBXN2A UFM1 UNC13B USP24 VAMP1 VAMP4 VEZF1 VPS36 VSTM4 VTI1B VWA5B2 VWA7 WARS2 WASF3 WDR3 WDR41 WDR59 WLS XKR7 XYLT1 YAP1 YARS2 ZBTB32 ZBTB37 ZC3H15 ZDHHC1 ZFHX2 ZFHX4 ZFPM2 ZNF106 ZNF138 ZNF146 ZNF260 ZNF300 ZNF385D ZNF441 ZNF528 ZNF677 ZNF688 ZNF701 ZNF717 ZPLD1
Column: NIHMS1861215-supplement-MMC3.xlsx-Supplementary_Table_5-Unnamed_1
Caption: genes were found to be upregulated and 133 downregulated within DUP iEN (Figure 2H; **Table S1**)

Paper: PMC10166768
